Gene lists read by software from the paper's tables and supplementary files (Rummagene). Names were converted to human gene symbols, whatever the organism studied; row order is not kept.

Genes (276): ABCB7 ABCD1 ACOT9 ACSL4 AFF2 AKAP14 AKAP17A ALG13 AMMECR1 ANOS1 AP1S2 APOOL ARHGAP4 ARHGAP6 ARHGEF6 ARMCX3 ARMCX5-GPRASP2 ARR3 ARSD ARSL ASB11 ASMTL ATG4A ATP11C ATP6AP2 ATP7A ATRX BCAP31 BEX2 BGN BRCC3 BRWD3 BTK C1GALT1C1 CA5B CASK CD99 CD99L2 CDKL5 CENPI CFP CHIC1 CHM CHST7 CLCN4 CLCN5 COL4A5 COL4A6 CRLF2 CSF2RA CSTF2 CTPS2 CUL4B CXorf38 CXorf65 CYSLTR1 DACH2 DDX3X DGAT2L6 DHRSX DIAPH2 DLG3 DMD DNASE1L1 DOCK11 DRP2 DYNLT3 EBP EDA EDA2R EIF2S3 ELF4 ELK1 ENOX2 ERCC6L F8 FAAH2 FAM120C FANCB FGF13 FMR1 FRMPD4 FTSJ1 GAB3 GABRA3 GABRE GEMIN8 GK GLRA2 GNL3L GPC3 GPC4 GPM6B GPR143 GRIA3 GRPR GYG2 HAUS7 HDAC8 HDX HEPH HMGN5 HPRT1 HS6ST2 HTATSF1 HUWE1 IDS IGBP1 IGSF1 IL1RAPL1 IL1RAPL2 IL3RA INTS6L IQSEC2 JADE3 KCNE5 KDM5C KDM6A KIF4A KLHL4 KRABD4 LAMP2 MAGEA6 MAGED2 MAGEH1 MAGT1 MAMLD1 MAOA MAP7D3 MBTPS2 MCF2 MCTS1 MED14 MID1 MID2 MMGT1 MORC4 MORF4L2 MOSPD2 MSL3 MSN MTM1 MTMR1 MXRA5 NDUFA1 NEXMIF NHS NHSL2 NKAP NLGN4X NOX1 NSDHL NUP62CL NXT2 OCRL OPHN1 OTC P2RY8 PABIR2 PABIR3 PBDC1 PCDH11X PCDH19 PCYT1B PDK3 PGK1 PHEX PHF6 PHF8 PIGA PIN4 PIR PLAC1 PLCXD1 PLS3 PNPLA4 POLA1 PPEF1 PPP2R3B PRDX4 PRKX PRPS2 PUDP RAB41 RAB9A RADX RBBP7 RBM3 RBM41 RBMX RBMX2 RLIM RNF113A RP2 RPL36A-HNRNPH2 RPL39 RPS6KA3 RPS6KA6 RRAGB RTL4 RTL8A RTL8B SAGE1 SASH3 SCML1 SCML2 SH3BGRL SH3KBP1 SHOX SHROOM2 SHROOM4 SLC16A2 SLC25A14 SLC25A43 SLC25A5 SLC25A53 SLC25A6 SLC35A2 SLC9A6 SLC9A7 SMARCA1 SMC1A SMIM10 SMS SNX12 SPRY3 SRPX2 STAG2 STK26 STS SYAP1 SYTL4 TAB3 TAF9B TASL TBC1D25 TBL1X TCEAL4 TCEANC TENM1 TEX11 THOC2 TLR7 TMEM164 TMEM185A TMSB4X TRAPPC2 TRMT2B TSPAN6 TSPAN7 TXLNG UBA1 UBE2NL UPF3B USP27X USP51 USP9X UTP14A VAMP7 VCF2 VEGFD VMA21 WDR44 WWC3 XG XIAP YIPF6 ZBTB33 ZDHHC15 ZFX ZMAT1 ZNF275 ZNF674 ZNF711 ZNF81 ZRSR2
Column: 12864_2019_5507_MOESM4_ESM.xlsx-ChrX-Table_S3_Gene-centric_tagging_in_ChrX_determined_by_iSNPs_and_a_read-based_methods_for_of_all_3_Datasest_see_legend_sheet
Caption: In the dataset of the primary fibroblasts, there are 232 and **4**  Table S3. Gene-centric tagging determined by iSNPs and a read-based method for the Fibroblast, Lymphoblast and Pool100 datasets on ChrX, Chr17 and all autosomal chromosomes. (XLSX 2939 kb)

Genes (554): AATF ABCA10 ABCA5 ABCA6 ABCA8 ABCC3 ABI3 ABR ACACA ACAP1 ACBD4 ACLY ACOX1 ACTG1 ADORA2B ADPRM AFMID AIPL1 AKAP1 AKAP10 ALDH3A2 ALKBH5 ALOX12 AMZ2 ANKFN1 ANKFY1 ANKRD13B ANKRD40 AP2B1 APPBP2 ARHGAP23 ARHGAP44 ARHGDIA ARL16 ARL17A ARL17B ARL4D ARMC7 ARRB2 ARSG ASB16 ASIC2 ASPSCR1 ATP5PD ATP6V0A1 ATPAF2 ATXN7L3 AURKB AXIN2 B4GALNT2 BAHCC1 BAIAP2 BCAS3 BIRC5 BLMH BLTP2 BPTF BRCA1 BRIP1 C17orf100 C17orf58 C17orf67 C17orf75 C1QTNF1 CAMKK1 CAMTA2 CANT1 CARD14 CASC3 CBX1 CBX2 CCDC137 CCDC144A CCDC200 CCDC40 CCDC47 CCDC57 CCL2 CCR7 CCT6B CD300A CD68 CDC27 CDC42EP4 CDC6 CDK12 CDK5RAP3 CDRT15 CEP112 CEP95 CHD3 CHMP6 CISD3 CLTC CNP CNTNAP1 CNTROB COASY COG1 COIL COL1A1 COPRS COPS3 COPZ2 COX10 COX11 CRK CRLF3 CSNK1D CTDNEP1 CTNS CUEDC1 CWC25 CYB561 CYB5D2 CYBC1 CYTH1 DCAF7 DCAKD DCXR DDX42 DDX5 DDX52 DERL2 DGKE DHRS7B DLG4 DNAH17 DNAH9 DNAJC7 DPH1 DRC3 DRG2 DUSP14 DUSP3 DYNLL2 EFCAB13 EFCAB5 EIF4A3 EIF5A ELAC2 ELP5 EME1 ENDOV ENGASE ENO3 EPN2 ERAL1 ERBB2 ERN1 EXOC7 EZH1 FAAP100 FAM20A FAM222B FBF1 FBXL20 FKBP10 FLOT2 FN3KRP FNDC8 FOXK2 FTSJ3 FXR2 G6PC3 GAA GAS7 GDPD1 GEMIN4 GGA3 GGNBP2 GID4 GIT1 GLOD4 GNA13 GNGT2 GOSR1 GOSR2 GPATCH8 GPS2 GRAP GRB2 GRN GSDMB H3-3B HAP1 HDAC5 HEATR6 HELZ HEXIM1 HGS HNF1B HOXB2 HOXB3 HOXB4 HOXB5 HOXB7 HROB HS3ST3A1 HS3ST3B1 HSF5 IFI35 IGF2BP1 IGFBP4 IKZF3 IL40 INPP5K INTS2 ITGA3 ITGAE ITGB3 ITGB4 JMJD6 JUP KANSL1 KAT7 KCTD2 KIAA0753 KIF18B KIF1C KLHL11 KPNA2 KPNB1 KRT40 KSR1 LASP1 LASP1NB LGALS9 LIG3 LLGL2 LRRC37A LRRC37A2 LRRC37A3 LRRC37B LRRC59 LRRC75A LSM12 LUC7L3 MAFG MAP2K3 MAP2K4 MAP2K6 MAP3K14 MAP3K3 MBTD1 MED1 MED11 MED13 MED24 MED31 MED9 METTL16 MFSD11 MGAT5B MIEF2 MIF4GD MINK1 MKS1 MLLT6 MLX MMD MNT MPP2 MPRIP MRM1 MRM3 MRPL10 MRPL27 MRPL38 MRPL45 MRPL58 MRPS23 MRPS7 MSI2 MTMR4 MTNAP1 MXRA7 MYBBP1A MYCBPAP MYH10 MYH13 MYH3 MYO15B MYO18A MYO19 MYO1C MYO1D MYOCD NAA38 NACA2 NAGS NARF NAT9 NBR1 NCBP3 NCOR1 NDEL1 NDUFAF8 NEURL4 NF1 NFE2L1 NHERF1 NLE1 NLK NLRP1 NME1-NME2 NMT1 NPEPPS NPLOC4 NR1D1 NSF NSRP1 NT5C3B NT5M NUFIP2 NUP85 NXN OGFOD3 OSBPL7 OXLD1 P2RX1 P2RX5 P3H4 P4HB PAFAH1B1 PCGF2 PDK2 PECAM1 PELP1 PEMT PEX12 PFN1 PGAP3 PGS1 PHB1 PHF12 PIGL PIGW PIK3R6 PIP4K2B PITPNA PITPNC1 PLD2 PLD6 PLEKHM1 PMP22 PNPO POLDIP2 POLG2 PPM1E PPP1R9B PRKAR1A PRKCA PRPF8 PRPSAP1 PRPSAP2 PRR11 PRR15L PSMB3 PSMB6 PSMC3IP PSMC5 PSMD11 PSMD12 PSMD3 PTGES3L-AARSD1 PTRH2 PYY QRICH2 QTGAL RAB11FIP4 RAB34 RAB40B RAD51C RAI1 RAP1GAP2 RAPGEFL1 RARA RECQL5 RETREG3 RFFL RFLNB RHBDF2 RHOT1 RNF157 RNF167 RNF213 RNF222 RNF43 RNFT1 RPA1 RPH3AL RPL19 RPL26 RPL27 RPS6KB1 RPTOR SAP30BP SARM1 SAT2 SCO1 SCRN2 SDF2 SEC14L1 SENP3 SERPINF1 SGCA SGSH SGSM2 SHMT1 SHPK SKA2 SKAP1 SLC16A5 SLC25A10 SLC25A11 SLC25A19 SLC25A39 SLC35B1 SLC38A10 SLC38A12 SLC39A11 SLC43A2 SLC47A2 SLC5A10 SLC6A4 SLFN11 SLFN12 SLFN12L SLFN13 SLFN5 SMARCD2 SMARCE1 SMCR8 SMG6 SMG8 SMURF2 SMYD4 SNX11 SOCS7 SP2 SPAG5 SPAG7 SPAG9 SPATA20 SPECC1 SPOP SREBF1 SRP68 SRR SRSF1 SRSF2 SSH2 SSTR2 ST6GALNAC2 STARD3 STAT3 STAT5B STRADA STX8 STXBP4 SUMO2 SUPT6H SUZ12 SYNGR2 SYNRG TADA2A TAF15 TANC2 TAOK1 TAX1BP3 TBC1D16 TBCD TBX2 TBX21 TEPSIN TEX14 TEX2 TIMM22 TIMP2 TK1 TLCD3A TLK2 TMC6 TMEM106A TMEM220 TMEM94 TMEM98 TMUB2 TNFAIP1 TNFRSF13B TNRC6C TNS4 TOB1 TOM1L1 TOM1L2 TOP2A TOP3A TP53 TRARG1 TRIM16 TRIM25 TRIM37 TRIM65 TRPV1 TRPV2 TRPV3 TSEN54 TSR1 TTC19 TTLL6 TUBD1 TUBG2 TVP23B TVP23C TXNDC17 UBALD2 UBE2G1 UBE2O UBTF ULK2 UNC119 UNC45B UNK USP22 USP32 USP36 UTP18 UTP6 VAT1 VCF1 VEZF1 VMA12 VMP1 VPS53 VTN WBP2 WDR81 WIPF2 WIPI1 WSB1 XAF1 XYLT2 YPEL2 YWHAE ZMYND15 ZNF18 ZNF207 ZNF286A ZNF287 ZNF652 ZNF830 ZPBP2 ZSWIM7
Column: 12864_2019_5507_MOESM4_ESM.xlsx-Chr17-Table_S3_Gene-centric_tagging_in_Chr17_determined_by_iSNPs_and_a_read-based_methods_for_of_all_3_Datasest_see_legend_sheet

Genes (142): ACOT9 ACSL4 AKAP14 AKAP17A AP1S2 APOOL ARHGAP6 ARHGEF6 ARMCX3 ARMCX5-GPRASP2 ATG4A ATP11C ATRX BRWD3 BTK CASK CD99 CHIC1 CLCN4 COL4A6 CSF2RA CXorf38 DACH2 DDX3X DGAT2L6 DHRSX DIAPH2 DMD DOCK11 EBP EDA EDA2R EIF2S3 ENOX2 ERCC6L FAAH2 FANCB FGF13 FRMPD4 GABRA3 GNL3L GPC4 GPM6B HAUS7 HDAC8 HDX HEPH HMGN5 HS6ST2 HUWE1 IDS IGBP1 IGSF1 IL1RAPL1 IL1RAPL2 IL3RA INTS6L KDM5C KDM6A KIF4A LAMP2 MAGEA6 MAGED2 MBTPS2 MCF2 MED14 MMGT1 MORC4 MOSPD2 MSL3 MTMR1 NOX1 NSDHL OPHN1 OTC P2RY8 PABIR2 PABIR3 PBDC1 PCDH11X PCDH19 PCYT1B PDK3 PGK1 PHEX PHF6 PIGA PIR PLCXD1 PLS3 POLA1 PPEF1 PPP2R3B PRDX4 PRKX PRPS2 RBM3 RNF113A RPS6KA3 RTL4 RTL8A SAGE1 SH3BGRL SH3KBP1 SHOX SHROOM2 SLC25A43 SLC25A53 SLC25A6 SLC9A6 SLC9A7 SMC1A SMS SNX12 STAG2 STK26 SYAP1 TAF9B TASL TBC1D25 TBL1X TCEAL4 TCEANC TENM1 TEX11 THOC2 TLR7 TMSB4X TRAPPC2 TRMT2B TXLNG UBA1 UBE2NL VAMP7 WWC3 XG XIAP ZBTB33 ZDHHC15 ZFX ZMAT1 ZNF81
Column: 12864_2019_5507_MOESM5_ESM.xlsx-ChrX-Unnamed_5
Caption: Figure 3a shows the expression profile for clonal lymphoblast single cells (n = 2**5**)  Table S4. A list of informative SNPs (iSNPs) along with their labeling on ChrX, Chr17 and autosomes from single cell lymphoblasts and Pool100 lymphoblasts. (XLSX 5482 kb)

Genes (268): AATF ABCA10 ABCA5 ABI3 ABR ACACA ACAP1 AIPL1 AKAP1 ALKBH5 AMZ2 AP2B1 ARHGAP23 ARHGAP44 ARHGDIA ARL16 ARRB2 ARSG ASIC2 BIRC5 BPTF BRCA1 BRIP1 C17orf67 CASC3 CBX1 CCDC137 CCDC200 CCDC40 CCDC47 CCDC57 CD300A CDC27 CDC42EP4 CDC6 CDK12 CEP112 CLTC CNP CNTROB COASY COIL COPS3 COX10 COX11 CSNK1D CTNS CWC25 CYBC1 CYTH1 DCAF7 DCAKD DCXR DDX42 DDX5 DGKE DHRS7B DNAH17 DNAH9 DPH1 DUSP3 EFCAB13 EIF4A3 EIF5A ENGASE ERN1 FAM222B FBXL20 FLOT2 FNDC8 FOXK2 FTSJ3 GAS7 GEMIN4 GGNBP2 GNGT2 GOSR2 GPATCH8 GPS2 GRAP GRB2 GRN GSDMB H3-3B HDAC5 HEATR6 HEXIM1 HNF1B HOXB7 HROB IFI35 IKZF3 INTS2 ITGB4 JUP KANSL1 KIAA0753 KIF18B KIF1C KPNB1 KRT40 LIG3 LLGL2 LRRC37B LUC7L3 MAFG MAP2K4 MBTD1 MED1 MED13 MED24 MED31 METTL16 MFSD11 MINK1 MLLT6 MLX MMD MPRIP MRM1 MRPL10 MRPL45 MRPS23 MSI2 MTMR4 MYCBPAP MYH10 MYO18A MYO19 MYO1D NACA2 NARF NBR1 NCOR1 NFE2L1 NME1-NME2 NMT1 NPEPPS NPLOC4 NT5M NUFIP2 NXN OGFOD3 OSBPL7 OXLD1 PECAM1 PELP1 PEMT PEX12 PGAP3 PGS1 PIGW PIK3R6 PIP4K2B PITPNA PITPNC1 PMP22 PNPO POLDIP2 PPP1R9B PRKAR1A PRKCA PRPSAP1 PRPSAP2 PRR11 PSMC5 PSMD12 PSMD3 PTGES3L-AARSD1 PTRH2 QRICH2 RAB11FIP4 RAB34 RAD51C RAP1GAP2 RETREG3 RFFL RHOT1 RNF213 RNF43 RNFT1 RPA1 RPH3AL RPL26 RPL27 RPS6KB1 RPTOR SAP30BP SARM1 SCRN2 SEC14L1 SGSH SGSM2 SHPK SKA2 SKAP1 SLC25A11 SLC38A10 SLC38A12 SLC39A11 SLFN12 SLFN13 SMARCD2 SMCR8 SMG6 SMYD4 SNX11 SOCS7 SP2 SPAG9 SPOP SRP68 SRSF2 SSTR2 STARD3 STAT5B STRADA STX8 STXBP4 SUZ12 SYNGR2 SYNRG TBX21 TEPSIN TEX14 TIMM22 TIMP2 TK1 TLCD3A TMC6 TMEM106A TMEM94 TMUB2 TNFRSF13B TNRC6C TOB1 TOM1L1 TOM1L2 TP53 TRARG1 TRIM25 TRIM37 TRPV1 TRPV3 TSR1 TTLL6 TUBD1 TUBG2 TVP23C TXNDC17 UBALD2 UBTF USP36 UTP18 UTP6 VAT1 VMA12 VMP1 VPS53 WIPF2 WIPI1 WSB1 YWHAE ZNF18 ZNF207 ZNF286A ZNF652 ZNF830
Column: 12864_2019_5507_MOESM5_ESM.xlsx-Chr17-Unnamed_5

Genes (115): ACOT9 ACSL4 AKAP17A AP1S2 APOOL ARHGAP4 ARMCX3 ATG4A ATP11C ATP7A ATRX BRWD3 BTK CD99 CHIC1 CLCN4 CRLF2 CXorf38 CXorf65 CYSLTR1 DACH2 DDX3X DHRSX DIAPH2 DLG3 DMD DOCK11 EBP EDA2R EIF2S3 ENOX2 ERCC6L FAAH2 FAM120C FANCB GEMIN8 GNL3L GPM6B HAUS7 HDX HMGN5 HUWE1 IDS IGBP1 IL1RAPL1 IL3RA KCNE5 KDM6A KIF4A KLF8 LAMP2 MAGED2 MBTPS2 MCTS1 MED14 MMGT1 MOSPD2 MSL3 NSDHL NUP62CL P2RY8 PABIR3 PDK3 PGK1 PHF6 PIGA PLS3 POLA1 PPP2R3B PRDX4 PRKX PRPS2 RBBP7 RBM3 RBMX2 RNF113A RPL36A-HNRNPH2 RPL39 RPS6KA3 RPS6KA6 RRAGB RTL8A SH3KBP1 SLC25A43 SLC25A5 SLC25A53 SLC25A6 SLC9A7 SMC1A SMS SNX12 STAG2 STK26 TASL TBL1X TCEANC THOC2 TLR7 TMEM185A TMSB4X TRAPPC2 TRMT2B TXLNG UBA1 UPF3B USP9X VAMP7 WWC3 XIAP ZBTB33 ZFX ZMAT1 ZNF449 ZNF711 ZNF81
Column: 12864_2019_5507_MOESM5_ESM.xlsx-PoolChrX-Unnamed_5

Genes (268): AATF ABCA5 ABCA6 ABR ACACA ACBD4 AKAP1 AKAP10 ALKBH5 ALOX12 ALOX15 AMZ2 AP2B1 ARHGAP23 ARHGDIA ARL16 ARRB2 ARSG ASPSCR1 ATP6V0A1 ATXN7L3 AXIN2 BIRC5 BLTP2 BPTF BRCA1 BRIP1 C17orf100 C17orf67 CARD14 CBX1 CCDC137 CCDC200 CCDC47 CCDC57 CCT6B CD300A CDC27 CDC6 CDK12 CDK5RAP3 CLTC CNP CNTROB COASY COIL COPS3 COX10 COX11 CSNK1D CTDNEP1 CTNS CWC25 CYBC1 CYTH1 DCAF7 DCAKD DCXR DDX42 DERL2 DGKE DNAI2 DPH1 DUSP3 EFCAB13 EIF4A3 EIF5A ERN1 FAM222B FBXL20 FLOT2 FOXK2 FTSJ3 GAA GAS7 GEMIN4 GGNBP2 GJC1 GNGT2 GOSR1 GPATCH8 GPS2 GRAP GRB2 GRN GSDMB H3-3B HDAC5 HEATR6 HEXIM1 HGS HOXB2 HOXB7 HROB IKZF3 IL40 ITGA3 ITGB3 JUP KANSL1 KAT7 KIAA0753 KIF18B KIF1C KPNB1 LIG3 LRRC37B LUC7L3 MAP2K4 MAP2K6 MAP3K14 MBTD1 MED13 MED24 MED31 METTL16 MLLT6 MLX MMD MPRIP MRM1 MRPL10 MRPL45 MRPS23 MSI2 MTMR4 MYH10 MYO19 MYO1D NACA2 NARF NBR1 NCOR1 NDEL1 NEURL4 NF1 NLK NLRP1 NME1-NME2 NMT1 NPEPPS NPLOC4 NUFIP2 OGFOD3 OSBPL7 OXLD1 P2RX5 PCGF2 PECAM1 PEMT PFN1 PGS1 PIGW PIK3R6 PIP4K2B PITPNA PITPNC1 PLD6 PNPO POLDIP2 POLG2 PPM1E PPP1R9B PRKAR1A PRKCA PRPSAP1 PRPSAP2 PRR11 PSMC3IP PSMC5 PSMD12 PSMD3 PTGES3L-AARSD1 PTRH2 RAD51C RAI1 RECQL5 RETREG3 RFFL RHBDL3 RHOT1 RNF43 RPA1 RPL19 RPL26 RPL27 RPS6KB1 RPTOR SAP30BP SARM1 SCO1 SGSH SGSM2 SHPK SKA2 SKAP1 SLC25A11 SLC38A10 SLC39A11 SLFN12 SLFN12L SLFN13 SLFN5 SMARCD2 SMG6 SMG8 SMYD4 SNX11 SOCS7 SP2 SPAG7 SPAG9 SPOP SRP68 SSTR2 ST6GALNAC2 STAT5B STRADA STX8 STXBP4 SUPT6H SUZ12 SYNGR2 SYNRG TAF15 TBX21 TEPSIN TEX14 TIMM22 TK1 TLCD3A TMC6 TMEM106A TMEM94 TMUB2 TNFRSF13B TOB1 TOM1L1 TOM1L2 TP53 TRIM37 TRPV1 TRPV3 TSEN54 TSR1 TUBD1 TUBG2 TXNDC17 UBALD2 UBE2G1 UBTF USP36 UTP18 UTP6 VMA12 VMP1 VPS53 WIPF2 WIPI1 WSB1 XAF1 YWHAE ZNF207 ZNF286A ZNF287 ZNF652 ZNF830 ZPBP2
Column: 12864_2019_5507_MOESM5_ESM.xlsx-PoolChr17-Unnamed_5

Genes (27): AKAP17A AP1S2 BRWD3 CD99 CSF2RA DDX3X DHRSX DIAPH2 DMD EIF2S3 FAAH2 FRMPD4 IL3RA KIF4A OTC P2RY8 PRKX RTL4 SLC25A6 SMC1A SYAP1 TEX11 TMSB4X TRAPPC2 TXLNG XIAP ZFX
Column: 12864_2019_Article_5507.nxml--Gene_symbol
Caption: 30 genes as escapee candidates that are also supported by the read-based protocol (Table **2**)  Escapees from 25 clonal single cell lymphoblastsSLC25A6ZFXCD99DDX3XXISTJPXEIF2S3DHRSXSMC1ATRAPPC2DMDAKAP17AAP1S2XIAPP2RY8TMSB4XFAAH2DIAPH2CSF2RAIL3RAPRKXFRMPD4SYAP1TXLNGOTCKIF4ATEX11FTXBRWD3ZCCHC16

Genes (58): AKAP14 AKAP17A AP1S2 BRWD3 C1GALT1C1 CD99 COL4A6 CSF2RA DDX3X DHRSX DIAPH2 DMD EDA EIF2S3 FAAH2 FANCB FRMPD4 GABRA3 IL1RAPL1 IL3RA KDM5C KDM6A KIF4A KLHL4 LAMP2 MAGED2 MAP7D3 MED14 MSL3 OTC P2RY8 PHEX PLCXD1 PRKX PUDP RAB41 RBM3 RBM41 RTL4 SLC25A6 SLC9A6 SMC1A STK26 SYAP1 TASL TBL1X TENM1 TEX11 TMSB4X TRAPPC2 TSPAN6 TXLNG USP27X VCF2 XG XIAP ZFX ZRSR2
Column: 12864_2019_5507_MOESM6_ESM.xlsx-summary_Esc_wlincs_a-Table_S5_Annotation_of_Escapees_we_have_found_in_our_single_cell_research_according_to_literature
Caption: according to the analyzed fibroblasts and lymphoblasts, the Balaton-Esc collection [13], and the Tukiainen-Esc [1**6**]  Table S5. Table comparing annotation of all 75 ChrX escape candidates. (XLSX 17 kb)

Paper: PMC6419355
